Source: Rummagene, which extracts columns of genes from supplementary tables. Genes are given as human symbols even where the study used another organism, and not in the table's order.

Genes (89): CD81 CHST10 GOLIM4 CRP LMNB1 PSMB8 TUBB1 MMP1 ADH1C ASAH2 RAB10 ADSS2 SLC2A1 CCDC13 GLA GGT5 BMP1 FCGR2A PDGFD ASL SEMA4G SLURP1 TSN DCXR PYCARD AHSP AGXT SLPI JAML LIMS1 FCAMR PSME2 ANXA3 PTX3 PI3 ITGA2 CAPNS1 H2BC11 H1-5 CAPZA2 ASAH1 NOTCH4 PIP GDF2 CTSW MEGF10 FAS GPN1 ADH1A NELL2 WBP2 GALNT5 BHMT RGMA SKAP2 FTL HNRNPK ST13 HLA-DRA BDNF MAN1C1 ASS1 DPP3 LEAP2 SUSD2 TNFSF13B IGFBP1 FBP2 PRTN3 CHIT1 WFIKKN2 ARSA SPP1 HLA-A POLRMT JAG1 PRDX5 ITGA5 NSFL1C SH3BGRL2 PRL CES2 RNASE3 NPM1 PTPN6 SFRP4 NAMPT HSPD1 GUSB
Column: pr3c00554.nxml-Table_2-gene_name

Paper: PMC10775856
